Paper: PMC10050419
Source: Rummagene, which extracts columns of genes from supplementary tables. Genes are given as human symbols even where the study used another organism, and not in the table's order.

Column: 41598_2023_32058_MOESM2_ESM.docx-0-Day_10_vs_UD
Caption: Supplementary Table 2
Genes (10): CHEK2, FRAT2, RABGAP1L, SLC37A1, RALGPS1, DNMT3B, VASH2, FAM124A, PIM2, TERF1

Column: 41598_2023_32058_MOESM2_ESM.docx-1-Day_20_vs_UD
Caption: Supplementary Table 2
Genes (9): FRAT2, RALGPS1, RABGAP1L, VASH2, TERF1, AASS, DNMT3B, FAM124A, PIM2

Column: 41598_2023_32058_MOESM2_ESM.docx-2-Day_30_vs_UD
Caption: Supplementary Table 2
Genes (9): PHF20, UGP2, TERF1, LIN28A, FRAT2, DNMT3B, VASH2, PIM2, FAM124A

Column: 41598_2023_32058_MOESM2_ESM.docx-3-Day_50_vs_UD
Caption: Supplementary Table 2
Genes (10): FRAT2, SERPINB9, LIN28B, PIM2, FAM124A, UGP2, TENT5B, CORO2A, DNMT3B, TERF1

Column: 41598_2023_32058_MOESM2_ESM.docx-4-Day_70_vs_UD
Caption: Supplementary Table 2
Genes (10): TENT5B, VASH2, LIN28A, SERPINB9, UGP2, ADA2, DNMT3B, FRAT2, LIN28B, TERF1

Column: 41598_2023_32058_MOESM2_ESM.docx-5-Day_90_vs_UD
Caption: Supplementary Table 2
Genes (10): LIN28B, RCC2, TENT5B, AASS, SERPINB9, DNMT3B, TERF1, UGP2, FRAT2, VASH2

Column: 41598_2023_32058_MOESM2_ESM.docx-6-Day_10_vs_UD
Caption: Supplementary Table 2
Genes (10): GLIPR1, PRSS23, GASK1B, TLR4, PHC2, MSRB3, CAPN2, EMP1, SFXN3, RHOBTB3

Column: 41598_2023_32058_MOESM2_ESM.docx-7-Day_20_vs_UD
Caption: Supplementary Table 2
Genes (10): NT5E, TLR4, EMP1, SMPD1, MBNL2, CAPN2, GLIPR1, MSRB3, RHOBTB3, PHC2

Column: 41598_2023_32058_MOESM2_ESM.docx-8-Day_30_vs_UD
Caption: Supplementary Table 2
Genes (10): CAPN2, SEC14L2, RHOBTB3, NT5E, SMPD1, PHC2, MSRB3, GLIPR1, EMP1, MBNL2

Column: 41598_2023_32058_MOESM2_ESM.docx-9-Day_50_vs_UD
Caption: Supplementary Table 2
Genes (10): TBC1D9, EMP1, RBP1, PHC2, ZNF436, MBNL2, CAPN2, SEC14L2, RHOBTB3, DCBLD2

Column: 41598_2023_32058_MOESM2_ESM.docx-10-Day_70_vs_UD; 41598_2023_32058_MOESM2_ESM.docx-11-Day_90_vs_UD
Caption: Supplementary Table 2
Genes (10): CYP1B1, MBNL2, EMP1, CD44, SEC14L2, PHC2, GLIPR1, RHOBTB3, NT5E, CAPN2
